Paper: PMC4739636
Gene lists read by software from the paper's tables and supplementary files (Rummagene). Names were converted to human gene symbols, whatever the organism studied; row order is not kept.

Column: v1.xml-Table_2-1433Z
Genes (27): A1BG, ALDOA, AMBP, AMD1, APLP2, APOA1, APOB, APOC1, APOD, APOE, BACE1, BASP1, BDNF, BTD, C1QA, C1QB, C3AR1, CADM3, CCL25, CD14, CD59, CFB, CPT1C, CYP21A2, LPA, SERPINA1, SERPINA3

Column: v1.xml-Table_2-CMGA
Genes (31): AHSG, C2, CLSTN1, CLSTN3, CNDP1, CNTF, CNTN1, CNTN2, COCH, CRP, CUTA, DAG1, EFEMP1, ENPP2, ERVMER34-1, EXTL2, FABP2, FABP5, FABP6, FABP7, FAM3C, FBLN1, FMOD, GFAP, GOLM1, GRIA4, HBB, HERC4, IGFBP2, IGFBP6, SCN2A

Column: v1.xml-Table_2-IFNB
Genes (34): ADGRL1, IGSF8, IL10, IL12B, IL17A, IL1A, IL27, IL6, IL6R, ITIH1, ITIH5, ITM2B, JAK1, KLK10, KLK11, KLK12, KLK3, KLK6, KLK9, KLKB1, KNG1, L1CAM, LAMB2, LTBP2, MCAM, MMP2, MMP9, MMRN2, MOG, NBL1, NCAM1, NCAM2, NCAN, NEGR1

Column: v1.xml-Table_2-NELL2
Genes (29): CHGB, NECTIN1, NEFH, NEFL, NEFM, NEO1, NGF, NLGN3, NPTX1, NPTX2, NPTXR, NPY, NRCAM, NSG1, PCSK1, PDIA3, PDYN, PRDX1, PRDX2, PRDX3, PRDX4, PRDX5, PRDX6, PTGDS, PTPRD, PTPRN, RIMS3, SCG2, SERPINF1

Column: v1.xml-Table_3-Protein
Genes (24): ALDOA, AMD1, C1QB, CD14, CRP, CYP21A2, ENPP2, FAM3C, FBLN1, HBB, KLK10, KLK6, MCAM, NECTIN1, NEGR1, NPTX1, NPTX2, NPTXR, PCSK1, PRDX2, SCG2, SCN2A, SERPINA1, UBB

Column: v1.xml-Table_4-Protein
Genes (17): ALDOA, APOB, APOD, CFB, CHGB, CNTN2, CRP, FMOD, KLK6, NECTIN1, NPTX2, NPTXR, PRDX1, PRDX2, PRDX6, SERPINF1, VGF
